Source: Rummagene, which extracts columns of genes from supplementary tables. Genes are given as human symbols even where the study used another organism, and not in the table's order.

Genes (7): FSTL3 SCARB1 STAR ESR2 PRLR LTBP4 CYP19A1
Column: pone.0120170.pdf-2-Gene

Paper: PMC4366253
